Paper: PMC9399107 (part 6 of 9)
Source: Rummagene, which extracts columns of genes from supplementary tables. Genes are given as human symbols even where the study used another organism, and not in the table's order.

Column: 41467_2022_32627_MOESM6_ESM.xlsx-20_T-cell_subsets-gene_name_CD4_C1_CCR7
Caption: PCA, UMAP, and Leiden clustering independently for further analysis. For these analyses, the first **3**  Supplementary Data 3
Genes (469): AAK1 ABHD14B ABLIM1 ABO ABRAXAS1 ACTN1 ADD3 ADPRM ADTRP AIF1 AK5 ALKBH7 ANKRD55 ANP32B ANXA2R APBA2 APBB1 APEX1 APP AQP3 ARHGAP15 ARHGAP45 ARMH1 ATF7IP2 ATM ATP1A1 ATP5F1A ATP5MC2 ATP5MJ ATP5PD ATP6V0E2 ATXN7L3B BACH2 BCL11B BET1L BEX2 BEX3 BEX4 BIN1 BIN2 BNIP3 BTF3 C12orf57 C1QBP C1orf162 CALM3 CAMK4 CASP8AP2 CCDC66 CCND3 CCNG1 CCR7 CCT3 CD27 CD37 CD4 CD40LG CD48 CD52 CDC25B CEBPZOS CENPK CFAP36 CFAP68 CFP CHD3 CHMP3 CHMP7 CISH CLNS1A CNN2 COMMD6 COX4I1 COX7C CRBN CRLF3 CSGALNACT1 CTDSP2 CYFIP2 CYTH1 DDT DDX18 DENND2D DGKA DNAJC19 DPEP2 DPH5 DPYD EBPL EEF1A1 EEF1B2 EEF1D EEF1G EEF2 EGLN2 EIF2A EIF2D EIF2S3 EIF3D EIF3E EIF3F EIF3G EIF3H EIF3K EIF3L EIF3M EIF4B EIF4EBP3 EIF5A EMP3 ENOSF1 EPHB6 EPHX2 ERP29 ESD FAU FBL FBLN5 FCGRT FCMR FGD3 FHIT FLOT1 FLOT2 FLT3LG FNTA FOXP1 FTL FXYD5 FYB1 GALT GCC2 GCSAM GGT7 GIMAP1 GIMAP2 GIMAP4 GIMAP5 GIMAP6 GIMAP7 GLG1 GPSM3 GPX4 GSTM2 GYPC H1-3 H4C3 HBB HDAC1 HDAC7 HEBP1 HINT1 HMGN3 HNRNPA1 HPCAL1 HSBP1L1 HSD17B11 HSPB1 ICAM2 IFITM1 IFNGR2 IGBP1 IL16 IL17RA IL6R IL6ST IMPDH2 ING4 INPP4B ITFG2 ITGA6 KAT8 KCNA3 KIF2A KLF2 KLF3 KLHDC3 LAMTOR4 LAT LBH LDHB LDLRAP1 LEF1 LETMD1 LGALS3BP LIMD2 LIME1 LINS1 LPAR6 LRRN3 LSM5 LTA4H LTB LUC7L3 LY9 MAD1L1 MAGEF1 MAL MAML2 MARCKSL1 MAX MCUB MFNG MKRN1 MLLT3 MPHOSPH8 MPI MRPS18B MRPS21 MRPS33 MSL3 MT-ND3 MTRFR MYC MZT2B NAA16 NAAA NACA NBEAL1 NBPF15 NCBP2AS2 NDFIP1 NDUFA12 NDUFB9 NDUFC1 NECAP2 NELL2 NME4 NOG NOP53 NOSIP NPAT NPC2 NPM1 NSA2 NSMCE1 NUAK2 NUCB2 OXA1L OXLD1 P2RY8 PABPC1 PABPC4 PAQR8 PCBP2 PCED1B PCMTD2 PDK1 PFDN5 PHB2 PIGC PIK3CD PIK3IP1 PIM1 PLAC8 PLEKHA1 PLEKHB1 PLSCR3 PNISR PPP1R3E PRDX2 PRMT2 PSIP1 PTPN6 PXN RACK1 RASA3 RASGRP2 RASSF3 RBIS RCAN3 RCC1 RCSD1 RETREG1 RGS10 RIC3 RIN3 RIPOR2 RNASET2 RNF144A RPL10 RPL10A RPL11 RPL12 RPL13 RPL13A RPL14 RPL15 RPL17 RPL18 RPL18A RPL19 RPL21 RPL22 RPL23 RPL23A RPL24 RPL26 RPL27 RPL27A RPL28 RPL29 RPL3 RPL30 RPL31 RPL32 RPL34 RPL35 RPL35A RPL36 RPL36A RPL37 RPL37A RPL38 RPL39 RPL4 RPL41 RPL5 RPL6 RPL7 RPL7A RPL8 RPL9 RPLP0 RPLP1 RPLP2 RPS10 RPS11 RPS12 RPS13 RPS14 RPS15 RPS15A RPS16 RPS17 RPS18 RPS19 RPS2 RPS20 RPS21 RPS23 RPS24 RPS25 RPS27 RPS27A RPS28 RPS29 RPS3 RPS3A RPS4X RPS4Y1 RPS5 RPS6 RPS7 RPS8 RPS9 RPSA RSL1D1 RSL24D1 S1PR1 S1PR4 SAMHD1 SATB1 SCML1 SDR39U1 SEC62 SECISBP2 SELENOH SELL SEPTIN6 SEPTIN9 SERINC5 SERP1 SERPINB6 SESN3 SFI1 SGF29 SGTB SH3BP5 SH3YL1 SHISAL2A SLC25A45 SLC2A4RG SLC40A1 SLC7A6 SLC8B1 SMDT1 SMIM26 SNRPA SNRPD2 SNRPN SORL1 SPINT2 SPTBN1 SRP9 SRSF1 SRSF5 SRSF8 SSBP2 SSR2 ST13 ST6GAL1 STAT6 STK38 STMN1 STMN3 SULT1B1 SUPT20H SUSD3 SYPL1 TACC3 TATDN1 TC2N TCEA3 TCF7 TECPR1 TES TESPA1 TFAP4 TGFBR2 THEM4 THOC3 THRA TIMM9 TIPE2 TLE5 TMC8 TMEM106B TMEM123 TMEM131L TMEM18 TMEM204 TMEM243 TMEM63A TMIGD2 TMSB10 TNFAIP8 TOMM20 TOMM7 TPR TPT1 TRABD2A TRAF3IP3 TRAT1 TSHZ2 TSTD1 TTC14 TTC3 TXK TXNIP U2AF1L4 U2SURP UBA52 UBQLN2 UBXN1 UQCRB USP10 UXT VIPR1 VPS51 VSIR ZBED11 ZFAND1 ZNF101 ZNF302 ZNF429 ZNF493 ZNF91 ZRANB2

Column: 41467_2022_32627_MOESM6_ESM.xlsx-20_T-cell_subsets-gene_name_CD4_C2_LTB
Caption: PCA, UMAP, and Leiden clustering independently for further analysis. For these analyses, the first **3**  Supplementary Data 3
Genes (486): AAK1 ABHD14B ADD3 ADH5 ADSL AHNAK ALKBH7 ANP32B ANXA1 ANXA11 ANXA2 ANXA6 AP1S2 APEX1 APOL3 APRT AQP3 ARHGAP15 ARHGAP30 ARHGAP45 ARL14EP ARL6IP4 ARPC1B ARRB2 ATF7IP2 ATP5F1A ATP5F1E ATP5ME ATP5MJ ATP5MK ATP5PB ATP5PD BEX2 BEX3 BIN1 BIN2 BNIP3 BTF3 C16orf54 C1QBP C1orf162 CA5B CAMK2G CAPN2 CASP8AP2 CAST CBLL1 CCM2 CCR7 CD37 CD4 CD40LG CD47 CD48 CD5 CD52 CDC25B CDKN2D CENPK CFAP36 CHMP7 CHTF8 CISH CLNS1A CNN2 COMMD6 CORO1A CORO1B COX4I1 COX7C CRBN CRIP1 CRIP2 CRTAP CSTB CTDSP1 CTDSP2 CTSB CYB561 CYLD CYTH1 DAXX DDT DDX18 DGKA DOK2 DPP4 DPYD DSTN EEF1A1 EEF1B2 EEF1D EEF1G EEF2 EEIG1 EEPD1 EGLN2 EIF2S2 EIF2S3 EIF3A EIF3D EIF3E EIF3F EIF3G EIF3H EIF3K EIF3L EIF3M EIF4B EIF5A EMP3 EPB41 ERGIC3 ERP29 ESYT1 EVI2B FAM107B FAU FBL FBLN5 FBXL8 FBXW5 FDFT1 FGD3 FHL1 FLI1 FLNA FLOT2 FLT3LG FNTA FUT7 FXYD5 FXYD7 GALT GATA3 GCSAM GDI2 GIMAP1 GIMAP2 GIMAP4 GIMAP5 GIMAP6 GIMAP7 GLG1 GPSM3 GSTK1 GTF3A H1-4 H4C3 HADHA HBB HINT1 HNRNPA1 HPCAL1 HSD17B11 HSPA8 HTATSF1 ICAM2 ICAM3 IFITM1 IGBP1 IL10RA IL16 IL17RA IL27RA IL32 IL6R IL7R IMP3 IMPDH2 INPP4B ITGA6 ITGB1 ITGB2 ITGB7 KCNA3 KDSR KIF2A KLF2 KLF3 LAT LDHB LDLRAP1 LEF1 LGALS1 LIMD2 LIME1 LIMS1 LPAR6 LRRFIP1 LTB LUC7L3 LY6E LY9 LYSMD2 M6PR MAL MAN2B1 MAP3K1 MAX MBP MCUB MED10 MFNG MICOS13 MID1IP1 MIF MINK1 MKRN1 MRFAP1L1 MRPL34 MRPS18B MRPS34 MT-ND3 MT-ND5 MTPN MVP MYC MYL12A MYO1F MYO1G MZT2A MZT2B NAA38 NAAA NACA NAP1L1 NBEAL1 NBPF15 NBPF26 NCBP2AS2 NCOA4 NDUFA12 NDUFB1 NDUFB9 NDUFC1 NECAP2 NHERF1 NHP2 NME2 NME4 NOP53 NOSIP NPC2 NPDC1 NPM1 NSA2 NSG1 NSMCE1 OPTN ORAI1 OXLD1 P2RY8 P4HB PABPC1 PABPC4 PAG1 PASK PBXIP1 PCBP2 PCSK7 PDCD5 PFDN5 PFKL PGLS PHB2 PI16 PIM1 PKM PLAC8 PLP2 PLSCR3 PNISR POLR2I POU2F2 PPA1 PRDX2 PRMT2 PSIP1 PTGER2 PTPN6 PXN PYM1 R3HDM4 RAB29 RAB4A RACK1 RAP2B RARG RASA3 RASGRP2 RASSF3 RASSF7 RBIS RBL2 RCAN3 RCC1 RCSD1 RGS19 RIPOR2 RNASET2 RNF126 RNF214 RPA2 RPL10 RPL10A RPL11 RPL12 RPL13 RPL13A RPL14 RPL15 RPL17 RPL18 RPL18A RPL19 RPL21 RPL22 RPL23 RPL23A RPL24 RPL26 RPL27 RPL27A RPL28 RPL29 RPL3 RPL30 RPL31 RPL32 RPL34 RPL35 RPL35A RPL36 RPL36A RPL37 RPL37A RPL38 RPL39 RPL4 RPL41 RPL5 RPL6 RPL7 RPL7A RPL8 RPL9 RPLP0 RPLP1 RPLP2 RPS10 RPS11 RPS12 RPS13 RPS14 RPS15 RPS15A RPS16 RPS17 RPS18 RPS19 RPS2 RPS20 RPS21 RPS23 RPS24 RPS25 RPS26 RPS27 RPS27A RPS28 RPS29 RPS3 RPS3A RPS4X RPS4Y1 RPS5 RPS6 RPS6KA1 RPS7 RPS8 RPS9 RPSA RSL1D1 S100A10 S100A11 S100A4 S100A6 S1PR1 S1PR4 SAMHD1 SDAD1 SEC61G SELENOH SELL SELPLG SEPTIN9 SERINC5 SGF29 SH3BP5 SH3YL1 SIGIRR SIT1 SLC25A6 SLFN5 SMAP1 SMDT1 SNAI3 SNRPA SNRPD2 SNRPE SNRPF SNX20 SOD2 SORBS3 SORL1 SPINT2 SPTAN1 SRSF8 SSBP1 SSR2 ST13 ST6GAL1 STAT6 STK38 STMN3 SVIL SYTL1 TAGLN2 TALDO1 TBC1D10C TC2N TCEAL8 TCF7 TES TESPA1 THEM4 THEMIS2 THOC3 THOC7 TIMP1 TIPE2 TKT TLE5 TMA7 TMBIM1 TMEM123 TMEM204 TMEM258 TMEM63A TMSB10 TNFAIP8 TNFRSF14 TNFRSF25 TNFRSF4 TNFSF10 TOMM7 TPT1 TRABD2A TRADD TRAF3IP3 TRAM1 TRAPPC6A TRAT1 TSHZ2 TSPO TTC39C TUBB TWF2 TXNIP UBA52 UBE2Q2 UBQLN2 UBXN11 UPP1 USP10 UXT VCL VIM VPS35 VPS51 VSIG1 VSIR XBP1 YBX1 ZRANB2

Column: 41467_2022_32627_MOESM6_ESM.xlsx-20_T-cell_subsets-gene_name_CD4_C3_SLC2A3
Caption: PCA, UMAP, and Leiden clustering independently for further analysis. For these analyses, the first **3**  Supplementary Data 3
Genes (477): ABHD14B ABLIM1 ACSL6 ACTN1 ADD3 ADPRM AKIRIN1 ALG13 ALKBH7 ANK3 ANKRD12 ANKRD55 ANP32B ANXA1 AP3M2 APBA2 APBB1 APEX1 APP AREG ARHGAP15 ARHGAP5 ARID5A ARID5B ARL4A ARL4C ARMH1 ARRDC2 ATM BACH2 BAZ1A BCAS2 BCL11B BCL2A1 BEX2 BEX3 BEX4 BIRC2 BIRC3 BNIP3 BORCS5 BTF3 BTG1 BTG2 C12orf57 C1orf162 C9orf72 CAMK4 CCDC59 CCND3 CCNH CCNI CCNL1 CCNT1 CCR4 CCR6 CCR7 CD28 CD37 CD4 CD40LG CD48 CD55 CD69 CDC14A CDKN1B CEMIP2 CERS6 CFAP36 CH25H CHD2 CHMP1B CHMP7 CITED2 CMPK1 CMSS1 CMTM7 CMTM8 CNST COA1 COMMD6 COX4I1 COX7C CREM CRTC3 CRYBG1 CSRNP1 CTSL CXCR4 CXCR5 CYCS CYLD CYSLTR1 CYTIP DCXR DDIT3 DDIT4 DDX21 DDX5 DGKA DNAJB1 DNAJB9 DUSP1 DYNLT1 EEF1A1 EEF1B2 EEF1D EEF1G EEF2 EEIG1 EIF1 EIF2S3 EIF3E EIF3F EIF3G EIF3H EIF3L EIF4A2 EIF4B ELF1 ELL2 EMD EOLA1 EPB41 ERP29 ETFRF1 EVI2B EZR FAAH2 FAM107B FAM177A1 FAU FBL FBLN5 FBLN7 FBXO32 FBXO34 FCMR FKBP5 FLOT1 FLT3LG FOS FOSB FOXN2 FOXP1 FTH1 FUS FXYD5 FXYD7 FYB1 GCSAM GIMAP2 GIMAP4 GIMAP7 GLIPR1 GPCPD1 GPR18 GPR183 GSTM3 GTF2B GYPC HAX1 HIF1A HINT1 HNRNPA0 HNRNPA1 HOOK2 HPCAL1 HSBP1L1 HSPD1 HSPH1 ICAM2 ICOS IDI1 IDS IFITM1 IFNGR2 IFT57 IKZF1 IL2 IL6R IL6ST IL7R IMPDH2 INPP4B IPCEF1 IRF2BP2 ISG20L2 ITK ITPKB JMJD1C JUN JUNB JUND KCNA3 KLF2 KLF3 KLF6 KLF9 KRAS LDHB LDLRAP1 LEF1 LEPROTL1 LGALS3BP LIPF LMO7 LPAR2 LPAR6 LSR LTB LY96 LYPD3 MAL MAML2 MAN2A1 MARCKSL1 MBP MCUB MED30 METTL8 MORC3 MSL3 MTERF4 MX2 N4BP2 NABP1 NACA NAF1 NANS NAP1L1 NDFIP1 NDUFV2 NFATC1 NLRP6 NME4 NOP53 NOSIP NPC2 NPM1 NR4A1 NR4A2 NSA2 NSMCE3 NUCB2 NUP58 OSBPL8 OXA1L P2RY10 PABPC1 PABPC4 PASK PBX4 PDE3B PELI1 PER1 PFDN5 PGA3 PGAP1 PGC PHF1 PHLDB3 PIK3IP1 PIK3R1 PLAC8 PLK3 PNRC1 PPP1CB PPP1R10 PPP1R15A PPP1R2 PRKCA PRMT9 PSIP1 PTGER4 PTMA PTP4A1 RACK1 RAN RANBP2 RASA3 RASGEF1B RASGRP2 RBMX RCAN3 RETREG1 RGCC RGS10 RHOB RHOH RIC1 RIC3 RILPL2 RIPOR2 RNASET2 RNF125 RNF138 RNF139 RNF144A RPL10 RPL10A RPL11 RPL12 RPL13 RPL13A RPL14 RPL15 RPL17 RPL18 RPL18A RPL19 RPL21 RPL22 RPL22L1 RPL23 RPL23A RPL24 RPL26 RPL27 RPL27A RPL28 RPL29 RPL3 RPL30 RPL31 RPL32 RPL34 RPL35 RPL35A RPL36 RPL36A RPL37 RPL37A RPL38 RPL39 RPL4 RPL5 RPL6 RPL7 RPL7A RPL8 RPL9 RPLP0 RPLP1 RPLP2 RPS10 RPS11 RPS12 RPS13 RPS14 RPS15 RPS15A RPS16 RPS17 RPS18 RPS19 RPS2 RPS20 RPS21 RPS23 RPS24 RPS25 RPS27 RPS27A RPS28 RPS29 RPS3 RPS3A RPS4X RPS5 RPS6 RPS7 RPS8 RPS9 RPSA RSL1D1 RSL24D1 S1PR1 SAMHD1 SARAF SATB1 SBDS SC5D SCML1 SCML4 SDCBP SELENOK SELENOM SELL SEMA4D SEPTIN6 SERINC5 SERP1 SESN1 SESN3 SF1 SF3A1 SFXN1 SGK1 SH3TC1 SH3YL1 SHISAL2A SINHCAF SKIL SLC16A7 SLC2A3 SLC40A1 SLC9A9 SMAP2 SMCHD1 SMDT1 SNAPC1 SNN SOCS1 SOCS3 SOD2 SORL1 SPART SPINT2 SRGN SSBP2 SSH2 ST13 ST3GAL1 STAT3 STK17A STK4 SVIP SYPL1 TAF1D TAF4B TAGAP TATDN1 TC2N TCF7 TESPA1 TGFBR2 THEM4 TIAM1 TIPARP TMEM123 TMEM131L TMEM243 TNFAIP8 TNFSF8 TNIK TOMM20 TOMM7 TPT1 TRABD2A TRAPPC2B TRAT1 TRIM44 TSC22D3 TSHZ2 TSPYL1 TSPYL2 TTC3 TUT4 TXK UBA52 USP3 USP36 UXT VPS37B VSIR WDR74 XBP1 YPEL5 ZBTB10 ZFP36 ZFP36L2 ZNF10 ZNF331 ZNF506 ZNF831 ZSCAN18

Column: 41467_2022_32627_MOESM6_ESM.xlsx-20_T-cell_subsets-gene_name_CD4_C4_CD69
Caption: PCA, UMAP, and Leiden clustering independently for further analysis. For these analyses, the first **3**  Supplementary Data 3
Genes (484): ABCB1 ABLIM1 ABRACL ADAM19 ADAM8 ADGRE5 AHNAK AHR AMD1 ANK3 ANKRD28 ANKRD37 ANTXR2 ANXA1 ANXA2 AQP3 AREG ARF4 ARHGAP15 ARHGEF7 ARID5A ARL4A ARL4C ARRDC2 ATF3 ATP1A1 ATP2B1 ATP2B4 BACH2 BAZ1A BCAS2 BCL2 BCL2A1 BCL3 BHLHE40 BIRC3 BRD2 BTG1 BTG2 C16orf54 C21orf91 CALM1 CAMK1D CAMK4 CAPG CAST CCDC107 CCL20 CCNH CCNL1 CCR6 CCR7 CD226 CD4 CD40LG CD44 CD48 CD53 CD55 CD6 CD69 CD83 CD96 CD99 CDC14A CDC42EP3 CDK17 CDK5RAP1 CDKN1A CEBPD CERK CFH CFL2 CHD1 CHD7 CIB1 CITED2 CMTM8 CREM CRIP1 CRY1 CRYBG1 CSRNP1 CTSB CTSH CTSL CXCR3 CXCR4 CYB561 CYCS CYSTM1 CYTH3 DDIT3 DDIT4 DDX21 DDX3X DDX3Y DDX5 DENND4A DHRS3 DHRS7 DNAAF2 DNAJA1 DNAJB1 DNAJB9 DPP4 DSE DUSP1 DUSP2 DUSP5 DUSP6 DYNLT3 EEF1A1 EEF1B2 EEF1G EGR1 EIF1 EIF4A1 EIF4A2 EIF4A3 EIF5 ELK3 ELL ELL2 EMB EML4 EMP1 EMP3 ERN1 ETV3 EZR FAM177A1 FAM241A FAM53C FBLN7 FHL1 FKBP11 FLOT1 FLT3LG FOS FOSB FRMD4B FTH1 FURIN FUS FXYD5 GADD45B GALNT6 GATA3 GLIPR1 GLUL GNA15 GNG2 GPBP1 GPR132 GPR171 GPR183 GPR35 GPR65 GPRIN3 GTF2B H3-3B HNRNPA0 HNRNPDL HNRNPUL1 HSP90AA1 HSP90AB1 HSPA1B HSPA5 HSPA8 ICAM1 ICAM2 ICOS ID2 IDS IER2 IER3 IER5 IFI44 IFI44L IFITM2 IFNGR1 IFRD1 IGFBP3 IL18R1 IL18RAP IL2 IL23A IL4I1 IL7R INTS6 IRF1 IRS2 ISG20 ITGA5 ITM2B IVNS1ABP JAZF1 JMJD1C JUN JUNB JUND KCNA3 KDM6B KDSR KLF10 KLF6 KLRB1 LDHA LDLRAD4 LEPROTL1 LGALS3 LGALS3BP LIPF LMNA LPIN2 LRRFIP1 LSR LTB LYSMD2 MAFF MAL MAP3K8 MBNL2 MCL1 MCUB MGAT4A MGAT5 MID1IP1 MIF MPZL3 MT-CO3 MT-CYB MT-ND1 MT-ND2 MT-ND4L MX2 MYADM MYBL1 MYC MYLIP NABP1 NCF1 NEU1 NFE2L2 NFKB2 NFKBIA NFKBID NFKBIZ NLRP3 NME4 NOP53 NPC2 NR4A1 NR4A2 NR4A3 NXT1 ODC1 ODF2L PABIR3 PABPC1 PAF1 PAG1 PARP8 PATJ PBX4 PDCD4 PDE3B PDE4B PDE4D PER1 PERP PFKFB3 PGA3 PGC PHLDA1 PIM1 PIM3 PLAC8 PLAUR PLCB1 PLK3 PLP2 PNP PNRC1 PPP1CB PPP1R10 PPP1R15A PPP1R15B PPP2R5C PPP3CA PRNP PRR7 PRXL2C PTGER2 PTGER4 PTMA PTPN1 PTPN13 QPCT RARA RASGEF1B RBKS RBM8A RBMS1 RBMX REEP3 REL RELB RELL1 RGCC RGS14 RGS16 RGS2 RIPK2 RNF149 RORA RPL10 RPL10A RPL11 RPL12 RPL13 RPL14 RPL17 RPL18 RPL18A RPL19 RPL22L1 RPL26 RPL27A RPL28 RPL29 RPL3 RPL30 RPL32 RPL34 RPL35 RPL36 RPL36A RPL36AL RPL39 RPL4 RPL5 RPL6 RPL7A RPL8 RPL9 RPLP0 RPLP1 RPLP2 RPS12 RPS13 RPS14 RPS16 RPS18 RPS19 RPS2 RPS20 RPS23 RPS25 RPS27A RPS3 RPS3A RPS4X RPS5 RPS6 RPS6KA3 RPS8 RPS9 RPSA RRP12 RUNX2 RUNX3 S100A10 S100A11 S100A4 S100A6 SAMSN1 SARAF SAT1 SATB1 SBDS SC5D SCML4 SDCBP SEC61B SELENOK SERP1 SERTAD1 SESN1 SF1 SFMBT1 SFPQ SGK1 SH2D2A SKIL SLAMF1 SLC1A5 SLC2A3 SLC38A2 SLC39A8 SLC4A10 SLC7A5 SMIM3 SOCS1 SOCS3 SOD2 SORBS3 SORL1 SPART SPOCK2 SPON1 SPRY1 SPTY2D1 SQSTM1 SRGN SRSF2 SRSF3 SRSF7 SSBP2 STAT4 STING1 STOM SYNE2 SYTL2 SYTL3 TAGAP TAGLN2 TANK TC2N TENT5C TGFB1 THEM4 TIFA TIMP1 TIPARP TLE4 TMBIM1 TMED10 TMEM123 TMEM273 TMEM71 TNF TNFAIP3 TNFAIP8 TNFRSF25 TNFSF13B TNFSF14 TOB1 TPD52 TPT1 TRADD TRAF1 TRAF4 TRAT1 TSC22D2 TSC22D3 TTC39C TUBA1A TUBA1B TUBA1C TUBB2A TUBB4B UBC UBE2S UPP1 USP36 VIM VMP1 WDR86 XBP1 YIPF5 YME1L1 YPEL5 YWHAQ YWHAZ ZBTB10 ZBTB16 ZC3H12A ZFAND5 ZFP36 ZFP36L1 ZFP36L2 ZNF267

Column: 41467_2022_32627_MOESM6_ESM.xlsx-20_T-cell_subsets-gene_name_CD4_C5_CXCL13
Caption: PCA, UMAP, and Leiden clustering independently for further analysis. For these analyses, the first **3**  Supplementary Data 3
Genes (480): ABCC1 ACTG1 ACTN1 ADAM10 ADI1 ADSL AFF3 AGFG1 AGPAT5 AHI1 AHR AKAP13 ALDOA ALKBH7 ANAPC16 ANKRD12 ANKRD44 ANKRD55 ANP32A ANP32B AP3M2 AP3S1 APP ARAP2 ARGLU1 ARID4B ARID5A ARID5B ARMH1 ASAP1 ATF7IP ATP5F1A ATP5IF1 ATP5MC2 BATF BBLN BCAT1 BCL2 BCL6 BIRC3 BNIP3L BTLA C12orf57 C19orf53 CAPN7 CCDC50 CCDC6 CCND3 CCNI CCNL1 CCR4 CCR7 CD200 CD27 CD28 CD37 CD4 CD40LG CD5 CD59 CD6 CD82 CD84 CDK5R1 CELF2 CEMIP2 CFAP36 CFLAR CH25H CHI3L2 CHIC2 CHN1 CIRBP CITED2 CLNS1A CLPP CMTM7 CMTM8 CNBP CNIH1 CNST COA1 COL9A2 COMMD6 CORO1B COTL1 COX7C COX8A CPM CPSF6 CRTAP CRTC3 CRYBG1 CTBS CTLA4 CTSB CTSL CUTA CXCL13 CXCR5 CYSLTR1 CYTH1 DAPP1 DARS1 DCP2 DDX17 DDX5 DGKA DNAJB14 DNAJC15 DNPH1 DTHD1 DUSP1 ECHDC2 EEF1A1 EEF1B2 EEF1D EEF1G EEF2 EIF1 EIF1B EIF3E EIF3F EIF3H EIF3L EIF4B EIF5 ELAPOR1 ELF1 ELMO1 EPC1 EPHX2 EPSTI1 ETS1 ETV6 EVI2B FAAH2 FABP5 FAM107B FAS FBLN7 FBXO32 FBXO34 FCMR FKBP5 FOS FOXN2 FXYD5 FYB1 GABARAP GADD45G GAPDH GCC2 GEM GIMAP7 GK GLCCI1 GMFG GNG4 GPCPD1 GPR183 GPRIN3 GPX4 GRAMD1A GRAMD2B GRINA GRSF1 GYPC H2AZ1 HBP1 HIF1A HINT1 HIPK2 HMGB2 HMGN1 HNRNPA0 HNRNPA1 HNRNPK HNRNPLL HOOK2 HPCAL1 HSPA12A HSPB1 HSPD1 HSPH1 ICA1 ICOS IFI16 IFITM1 IGFBP4 IGFL2 IGFLR1 IL21 IL6R IL6ST INPP4B INPP5F IPCEF1 IRAG2 ISCU ITGA4 ITK ITM2A ITPKB ITPR1 JARID2 JUNB KAT6B KIAA0319L KLF6 KLRB1 KSR2 LAIR2 LAT LBH LEF1 LGALS9 LHFPL6 LIMA1 LIMS1 LIMS2 LIPF LMO7 LRRC8D LTAP1 LY96 MAF MAGEH1 MAL MAML2 MAP7 MCUB METTL8 MRPL57 MRPS21 MS4A6A MSI2 MTDH MTHFD2 MYCBP2 MYL6B MZT2A NAB1 NABP1 NACA NAP1L1 NAP1L4 NBN NCALD NCOA7 NDFIP2 NDUFV2 NEDD9 NFATC1 NINJ2 NMB NME3 NPDC1 NPM1 NR3C1 NSG1 NUDT16 NUP58 OAZ1 OFD1 OXA1L P2RX5 P2RY10 PABPC1 PABPC4 PAK2 PASK PBXIP1 PDCD1 PDE4DIP PDE7B PEBP1 PELI1 PER1 PFDN5 PGA3 PGC PGLS PGM2L1 PHACTR2 PHTF2 PIK3IP1 PIM2 PIP4P2 PKM PLIN2 PNRC1 POLR2K POR POU2AF1 PPP1CC PPP1R2 PRDX2 PRKCH PTGER4 PTP4A1 PTPN11 PTPN13 PTPRC RAB11FIP1 RAB9A RABGAP1L RAC1 RACK1 RAN RAP1A RASA1 RBPJ RETREG1 RGS10 RGS2 RHBDD2 RHOB RHOH RIC1 RIC3 RILPL2 RNASET2 RNF19A RPL11 RPL12 RPL15 RPL18 RPL19 RPL22 RPL24 RPL26 RPL29 RPL30 RPL32 RPL35A RPL36 RPL4 RPL5 RPL6 RPL7 RPL8 RPL9 RPLP1 RPS13 RPS15A RPS23 RPS3A RPS4X RPS5 RPS6 RPS7 RPS8 RPS9 RSL1D1 SARAF SARDH SEC11A SEC11C SELENOW SEM1 SEPTIN6 SERF2 SERINC5 SERTAD2 SESN1 SESN3 SFI1 SFXN1 SGK1 SGPP2 SH2D1A SH3KBP1 SH3TC1 SIAH2 SINHCAF SIRPG SKP1 SLA SLC25A3 SLC25A46 SLC25A6 SLC2A3 SLC4A7 SLC9A9 SMAD1 SMAP2 SMARCA2 SMCO4 SMS SNRPN SNX6 SNX9 SOCS1 SOCS3 SOD1 SPCS1 SPINT2 SPOCK2 SREBF2 SRGN SS18 SSH2 SSR2 ST13 ST8SIA1 STAM STAT3 STING1 STK17A STK4 STX11 SYPL1 TARS3 TASL TBC1D4 TBXAS1 TCF7 TESPA1 TGIF1 THADA TIAM1 TIGIT TLK1 TMBIM4 TMEM123 TMEM131L TMEM243 TMEM64 TMEM70 TMPO TMSB4X TNFAIP8 TNFRSF18 TNFRSF4 TNFSF8 TNIK TOX TOX2 TP53BP2 TP53INP1 TPR TRAT1 TRIB1 TRIM8 TRPS1 TSC22D3 TSHZ2 TSPAN5 TSPYL2 TSTD1 TUBA3D TUT4 TXK UBA52 UBC UBE2B UBXN1 UCP2 VMP1 VOPP1 VSIR WASF2 WDR74 WDR83OS WIPF1 YPEL5 YTHDC2 YWHAQ ZBTB10 ZBTB38 ZC2HC1A ZC3H7A ZFP36L1 ZMYM2 ZNF281 ZNF331 ZNF706 ZNF831 ZNRF1

Column: 41467_2022_32627_MOESM6_ESM.xlsx-20_T-cell_subsets-gene_name_CD4_C6_IL17A
Caption: PCA, UMAP, and Leiden clustering independently for further analysis. For these analyses, the first **3**  Supplementary Data 3
Genes (493): AAK1 ABI3 ABRACL ACAA2 ACAP1 ACTB ACTG1 ACTN4 ACTR2 ACTR3 ADA ADAM10 ADAM12 ADAM19 AGPAT5 AHR AKAP13 AKIRIN2 ALDOA ALOX5AP ANAPC16 ANKRD12 ANKRD28 ANXA5 AP2M1 APBB1IP ARF5 ARF6 ARGLU1 ARHGAP18 ARHGDIB ARHGEF6 ARHGEF7 ARID5B ARL3 ARL6IP5 ARPC1B ARPC2 ARPC3 ARRB2 ASB2 ATF7IP ATP10D ATP2B4 ATP5F1B ATP5MC3 ATP5MF ATP5MG ATP6V0E1 B2M BATF BAX BBLN BCL2L11 BHLHE40 BMAL1 BRK1 BST2 BTG3 C1GALT1 CACYBP CALCOCO2 CAMK4 CAP1 CAPG CAPZB CBLB CCDC107 CCDC50 CCL20 CCNH CCNI CCR6 CD2 CD247 CD3D CD3E CD3G CD4 CD40LG CD5 CD52 CD53 CD58 CD6 CD82 CD96 CD99 CDV3 CEBPD CELF2 CERK CFL1 CFLAR CHCHD2 CHMP2A CHST11 CIB1 CKLF CLIC1 CLIC5 CMPK1 CMTM6 COL5A3 COMMD7 COMMD8 COPE CORO1A COTL1 COX5A COX8A CPD CPNE7 CREM CTLA4 CTSB CTSC CTSH CXCL13 CXCR6 CYBA CYTH1 CYTIP DAPK2 DBI DDIT4 DEF6 DEK DNAJB6 DNM2 DNPH1 DOCK8 DR1 DRAP1 DUSP16 DUSP4 DYNC1H1 DYNLT1 ECH1 EDF1 EID1 EIF4G2 EIF5 ELF1 ELK3 ELOB ELOVL5 EMB EML4 ENSA EPS15 ERN1 ETS1 EVI2A EVL FAM50A FAS FHIP2A FKBP11 FKBP1A FKBP5 FKBP8 FMNL1 FNBP1 FTH1 FURIN FYB1 FYN G3BP1 G3BP2 GAB3 GABARAP GADD45G GALM GAPDH GDE1 GFI1 GLIPR1 GMFG GNA15 GNAS GNB2 GNG2 GNG5 GOLGA8B GPR137B GPR171 GPR25 GPR34 GPR65 GPRIN3 GRAMD1B GSPT1 GYG1 GZMA H2AZ2 H3-3A HAVCR2 HCLS1 HDLBP HELZ HERPUD1 HIF1A HLA-A HLA-B HLA-C HMGB1 HMGB2 HMGN1 HMOX2 HNRNPA3 HNRNPL HNRNPLL HNRNPUL1 HOXB2 HSP90AA1 ICOS ID2 IFI27L2 IFI44 IKZF1 IKZF3 IL12RB1 IL17A IL17F IL18R1 IL23R IL26 IL2RG INPP4A INPP5D IQGAP1 ITGA4 ITGAE ITK ITM2B JAK1 JAK3 JAML JPT1 KDELR2 KIF5B KLRB1 KMT2E LAPTM5 LCK LCP1 LCP2 LDLRAD4 LEPROTL1 LGALS3 LIMS1 LMO4 LPIN1 LPIN2 LPXN LRBA LSP1 MACF1 MAF MAP3K4 MAP3K8 MAST4 MBNL1 MCAM MCL1 MGAT4A MGAT5 MICOS10 MIEN1 MIS18BP1 MMP24OS MPC2 MRPL10 MSN MYH9 MYL12B MYL6 MZT2A NAA50 NAP1L4 NCF4 NCOR1 NDUFB2 NDUFS5 NDUFS8 NDUFV2 NEDD8 NFKBIA NFKBIZ NIBAN1 NICOL1 NMRK1 NOP10 NOTCH2 NPC1 NR3C1 OAZ1 ODF2L OSTF1 OXNAD1 PAK2 PARK7 PARP8 PAXX PBX4 PBXIP1 PCBP1 PDCD1 PDCD4 PDCL3 PDE4B PDE4D PDIA6 PER1 PERP PFKFB3 PFN1 PGAM1 PHLDA1 PHPT1 PHTF2 PIK3IP1 PIN1 PLAAT4 PLIN2 PMVK POLR2G PPIB PPM1B PPP1CA PPP1CC PPP1R18 PRDM1 PRDX1 PRELID1 PRKAR1A PRR5 PSMA1 PSMA6 PSMA7 PSMB3 PSMB8 PSMB9 PSME1 PSME2 PTGER4 PTPN13 PTPN22 QTMAN RAB11FIP1 RAB27A RAB8B RABGAP1L RAC1 RAC2 RALY RAP1A RAP1B RASAL3 RASSF5 RBL2 RBMS1 RBPJ RCSD1 REEP3 REEP5 RESF1 RGS1 RHOA RHOC RNASEK RNASET2 RNF149 RNF167 RNF19A RNF213 RNF7 RORA RORC RPLP1 RSRP1 RUNX2 S100A11 S100A4 S100A6 SAMSN1 SARAF SASH3 SDF4 SELENOT SEM1 SEPTIN1 SEPTIN6 SEPTIN7 SEPTIN9 SERF2 SH2D2A SH3BGRL SH3BGRL3 SH3KBP1 SH3TC1 SIRPG SKAP1 SLA SLAIN2 SLAMF1 SLC1A4 SLC4A7 SLC7A5 SLTM SMAP2 SMARCA2 SMCO4 SNX6 SNX9 SP140 SPCS1 SPOCK2 SRGN SRI SSBP4 SSR4 STING1 STK10 STK17A STK17B SUMO2 SUPT4H1 SYTL2 SYTL3 TANK TBCB TBXAS1 TENT5C TESC TGFBR2 TGIF1 THEMIS TIFA TLK1 TLN1 TMBIM6 TMED8 TMEM14C TMEM165 TMEM167A TMEM230 TMEM50A TMEM59 TMF1 TMIGD2 TMSB4X TNFAIP3 TNFAIP8 TNFRSF18 TNFRSF1B TNFRSF25 TNFSF13B TOMM5 TOX TP53INP1 TPI1 TPM3 TPM4 TRAPPC1 TRAT1 TRPS1 TSEN54 TXN UBE2D3 UBE2L6 UBXN4 UCP2 UQCR11 VAMP5 VAMP8 VCF1 VDAC1 VPS13C WAS WDR1 WDR83OS WIPF1 WNK1 YBX1 YWHAB YWHAH YWHAQ ZBTB38 ZEB2 ZFP36L1 ZNRF1

Column: 41467_2022_32627_MOESM6_ESM.xlsx-20_T-cell_subsets-gene_name_Treg_C1_SELL
Caption: PCA, UMAP, and Leiden clustering independently for further analysis. For these analyses, the first **3**  Supplementary Data 3
Genes (490): AAK1 ABI1 ABTB1 ACAP2 ACTB ACTG1 ADD3 ADK AHNAK AKIP1 ALDOA ANP32B ANXA11 ANXA2 ANXA5 AQP3 ARHGAP45 ARHGDIB ARHGEF1 ARID5B ARPC1B ARPC3 ASXL1 ATP2B1 ATP5F1A ATP5F1E ATP5MC2 ATP5ME ATXN7L1 B2M B4GALT3 BATF BBLN BEX3 BIN1 BIN2 BIRC3 BTF3 C12orf75 CALM1 CALM3 CAP1 CAPN2 CARD16 CASP1 CASP8 CAST CBX3 CCDC141 CCDC66 CCDC69 CCM2 CCNDBP1 CCR10 CCR4 CCR6 CCR8 CD247 CD27 CD28 CD37 CD4 CD47 CD5 CD52 CD74 CDC25B CDC42SE1 CDHR3 CDKN1B CHMP7 CHST7 CHURC1 CIRBP CLDND1 CLTA CMTM7 CNIH1 CNN2 CNST COMMD6 CORO1A CORO1B COX16 COX5A COX5B COX6B1 COX7C CPNE2 CRIP2 CRTAP CSGALNACT1 CSK CSTB CTLA4 CTSA CTSS CUTA CYLD DBI DDHD1 DDX17 DEF6 DENND10 DGKA DOK2 DPYD DUSP4 DYNLRB1 EAPP EEF1D EEF2 EEIG1 EID1 EIF3A EIF3D EIF3E EIF3F EIF3G EIF3H EIF3K EIF3L EIF3M EIF4B ELK3 ELOB ELOVL5 EMP3 EPB41 EPC1 EPSTI1 ERGIC3 ETS1 EVI2B EVL EZR F5 FAAH2 FANK1 FAS FCMR FCRL3 FDFT1 FHIP2A FLI1 FLNA FLOT2 FLT3LG FOXP3 FTH1 FTL FXYD1 FXYD5 GAPDH GBP2 GBP5 GCHFR GK GLG1 GLRX GLUD1 GMFG GNB2 GOLGA7 GPHN GSTK1 GTF3C6 H2AZ1 H3-3A HACD1 HAPLN3 HBB HCLS1 HERC2 HERC5 HERPUD1 HLA-A HLA-C HLA-DMA HLA-DPA1 HLA-DPB1 HLA-DQA1 HLA-DQB1 HLA-DRA HLA-DRB1 HLA-DRB5 HLA-E HPGD HS3ST3B1 HSPA1A HSPA8 HTATIP2 ICA1 ICAM2 ICAM3 ID3 IGBP1 IKZF2 IKZF4 IL10RA IL16 IL2RA IL32 IL6R IMP3 IQGAP2 ISG15 ISG20 ITGB1 ITGB2 ITGB7 ITK JAK1 JAKMIP1 JPT1 KIF2A KIF5B KLF2 KLF3 LAIR2 LAT LCK LDHB LEF1 LGALS1 LGALS9 LIMD2 LIME1 LMNA LPAR6 LRP10 LSP1 LTB MAD1L1 MAL MAN1A2 MAN2B1 MAP3K1 MAPK13 MAT2B MAX MBP MDH2 MED15 MEI1 MORC3 MPHOSPH8 MTHFD2 MTPN MVP MYO1F MYO1G MZT2A NAAA NACA NAP1L4 NBPF15 NCF4 NDFIP1 NDUFA12 NDUFB4 NDUFB9 NECAP2 NIBAN1 NINJ2 NME2 NOP53 NPDC1 NSD3 OAS1 OAZ1 OCIAD2 OGDH OPTN OSBPL8 OXA1L P2RY8 PABPC1 PACS1 PAK2 PARP1 PBXIP1 PCSK7 PELI1 PET100 PFDN4 PFKL PFN1 PI16 PIH1D1 PIK3IP1 PIK3R5 PIM2 PKIA PKM PLP2 PLSCR3 PMAIP1 PNISR PNPLA2 POLR1D PPIA PPM1G PPP1CA PPP1CC PPP1R18 PPP1R2 PRDX1 PRDX2 PRORP PRR13 PSIP1 PSMB8 PTMA PTPRCAP PTRHD1 PTTG1 PXN PYM1 R3HDM4 RAB37 RAC2 RACK1 RAD21 RASA3 RASGRP2 RASSF3 RCAN3 RCSD1 REXO2 RFTN1 RHBDD2 RHOF RHOG RILPL2 RIPOR2 RNASEH2B RNASEK RNASET2 RNF126 RNF149 RNF214 RPL11 RPL12 RPL14 RPL18 RPL18A RPL19 RPL22 RPL23 RPL24 RPL26 RPL29 RPL32 RPL34 RPL36 RPL37 RPL37A RPL4 RPL41 RPL5 RPL7 RPL8 RPS15 RPS15A RPS17 RPS26 RPS28 RPS6KA1 RPS8 RSBN1 RTKN2 RTN4 S100A10 S100A4 S100A6 S1PR1 S1PR4 SAMHD1 SAT1 SEC11A SEC11C SELL SELPLG SEPTIN6 SEPTIN9 SESN3 SFT2D1 SGMS1 SGTB SH3BGRL SH3BGRL3 SHKBP1 SHMT2 SIT1 SKAP1 SLC25A3 SLC25A38 SLFN5 SMAP2 SMC6 SMCHD1 SMDT1 SMS SNX20 SOD1 SOD2 SORL1 SP110 SPTAN1 SRP14 SRPK2 SRSF8 STAM STAT1 STING1 STK38 STK4 SUB1 SUMO1 SUMO2 SUSD3 SYF2 SYNE2 SYTL1 TAGLN2 TALDO1 TAP1 TBC1D4 TECR THEM4 THOC3 TIAM1 TIGIT TKT TLE5 TLK1 TM9SF2 TMEM123 TMEM154 TMEM63A TMSB10 TNFRSF14 TNFRSF18 TNFRSF1B TNFRSF4 TNIK TNIP1 TOM1 TPM4 TPR TPT1 TRAF3IP3 TRAK2 TRIM14 TRIM22 TRIR TSPO TTC39C TTN TULP4 TXNDC11 TXNIP UBE2B UBE2D2 UBL3 UBXN1 UCP2 UGP2 UHRF2 UQCR10 UQCRB USP15 UTS2 VAMP5 VOPP1 VPS51 VSIR WASF2 WASHC3 WDR74 YBX1 YPEL2 YWHAB ZC2HC1A ZC3H7A ZNF101 ZNF292 ZNF581 ZYX

Column: 41467_2022_32627_MOESM6_ESM.xlsx-20_T-cell_subsets-gene_name_Treg_C2_LAG3
Caption: PCA, UMAP, and Leiden clustering independently for further analysis. For these analyses, the first **3**  Supplementary Data 3
Genes (486): ABI1 ACP5 ACTB ACTG1 ADTRP AFTPH AGPAT5 AKAP13 ALDOA ANAPC11 ANAPC16 AP2M1 APBB1IP ARF5 ARF6 ARGLU1 ARHGDIB ARID5B ARIH2 ARL3 ARL6IP1 ARPC1B ARPC2 ARPC3 ARPP19 ASB2 ATP5F1B ATP5F1E ATP5IF1 ATP5MC3 ATP5MF ATP6V0C ATP6V0E1 ATP6V1F B2M BACH1 BATF BBLN BCL3 BECN1 BIRC3 BRK1 BSG BTG3 C12orf57 C19orf53 CACYBP CALM3 CALR CAMK1 CARD16 CARHSP1 CBLB CCDC12 CCL20 CCND2 CCNG2 CCNI CCR4 CD2 CD247 CD27 CD28 CD2BP2 CD38 CD3D CD3E CD4 CD44 CD58 CD59 CD6 CD7 CD70 CD82 CDIP1 CDK2AP2 CDKL2 CDKN1A CDKN1B CDKN2A CEMIP2 CERK CFLAR CHI3L2 CHMP2A CHST12 CIAO2B CIRBP CISD2 CITED2 CLTA CMC2 CMTM6 CNIH1 CNST COL5A3 CORO1B COTL1 COX5A COX5B COX6A1 COX8A COXFA4 CREM CSK CSNK2B CST7 CTLA4 CTSA CTSB CTSC CUTA CXCR5 CXCR6 CYLD CYRIB CYTH1 CYTIP DDIT4 DDX24 DNPH1 DPP7 DUSP16 DUSP4 DYNLRB1 EDF1 EID1 EIF3H ELOB EMC6 EMD EML4 ENO1 ENTPD1 EPC1 EPSTI1 ETS1 ETV7 F5 FAAH2 FAM110A FAM174B FAM184A FAM53B FAS FBLN7 FCMR FKBP1A FNBP1 FOXN3 FOXP3 FTH1 FURIN G3BP2 GABARAP GADD45A GALM GAPDH GBP2 GDE1 GEM GK GLCCI1 GLUD1 GMFG GNAS GNG5 GOLGA8B GPR137B GPR183 GPR25 GPRIN3 GPX4 GTF3C6 H3-3A H3-3B HAVCR2 HCLS1 HCST HDAC7 HERPUD1 HES4 HLA-A HMGN1 HNRNPA1 HNRNPA2B1 HNRNPA3 HNRNPLL HNRNPR HNRNPU HOXB2 HS3ST3B1 ICA1 ICOS IFI16 IFI6 IGFLR1 IKZF3 IL10 IL12RB1 IL12RB2 IL1R1 IL2RA IL2RB IL32 IL6R IL6ST INPP1 INPP5F INSIG1 IPCEF1 IQGAP2 IRF1 ISCU ISG20 ITGA4 JAK1 JAK3 JARID2 JAZF1 JTB JUNB KDM5B KIF5B KLRB1 LAG3 LAMTOR1 LAMTOR5 LAPTM5 LAT LAX1 LAYN LBH LCK LCP2 LGMN LIMA1 LIMS1 LIPF LRBA LRP10 LTAP1 LY75 LYST LZTFL1 MACROH2A1 MAF MAP2K3 MAP3K5 MAST4 MAT2B MCL1 METTL8 MFF MICAL2 MIEN1 MRPL4 MRPL41 MYL6 MYL6B MYO1E MYO5A MZB1 NAB1 NAMPT NAP1L4 NBR1 NCOR2 NDFIP2 NDUFA13 NDUFAF3 NDUFB11 NDUFC1 NDUFV2 NFAT5 NICOL1 NOP10 NOP58 NSD3 NUP58 OAZ1 ODC1 OGDH ORMDL3 OXCT1 PAIP2 PAK2 PAM PARK7 PARP1 PBXIP1 PCBP3 PDCD1 PDE4B PEBP1 PELI1 PFN1 PGA3 PGAM1 PGC PHACTR2 PHLDA1 PHTF2 PIM2 PIM3 PKM PLAGL1 PMVK POMP POU2AF1 PPM1B PPM1G PPP1CA PPP1R16B PPP4C PRDM1 PRDX1 PRDX2 PRDX5 PSAP PSMB3 PSMB6 PSMD8 PSMF1 PTMS PTPN11 PTPN2 PTPN22 PTPN7 PTPRC PTPRCAP PTPRJ RAB10 RAB11FIP1 RAB27A RAB5IF RAB9A RABGAP1L RAC1 RAC2 RANBP1 RAP1A RASSF5 RBBP4 RBPJ RELB RGS1 RGS10 RGS6 RHBDD2 RHOA RHOG RNASET2 RNF149 RNF19A RNF213 ROMO1 RORA RPS27L SAMSN1 SAR1B SAT1 SCAND1 SDCBP SDF4 SEC11A SEC11C SELENOT SEM1 SEPHS2 SEPTIN6 SERBP1 SERF2 SERINC3 SFT2D1 SH2D2A SH3BGRL SH3GLB1 SH3KBP1 SIRPG SKAP1 SKP1 SLA SLC25A5 SLC25A6 SLC31A2 SLC3A2 SMAP2 SMCO4 SNX5 SNX6 SNX9 SOCS3 SOD1 SPCS1 SPOCK2 SPTAN1 SRA1 SRGN SRP14 SSR4 STAT3 STING1 STX11 SUB1 SUMO1 SUMO2 SURF4 SYNE2 SYNGR2 TAX1BP1 TBC1D4 TCEA1 TENT5C TGIF1 TIAM1 TIGIT TLK1 TMBIM6 TMED9 TMEM134 TMEM167A TMEM208 TMEM258 TNFRSF14 TNFRSF18 TNFRSF1B TNFRSF4 TNIK TNIP3 TOX TOX2 TPI1 TPM4 TPP1 TRAF3 TRIB1 TRIB2 TRMT112 TRPS1 TSPAN5 TSPYL2 TXNDC11 TXNDC17 TYMP UBASH3B UBB UBC UBE2B UBE2D2 UBE2D3 UBL5 UCP2 UGP2 UQCR11 UQCRH UQCRQ USP48 VAMP5 VDR VMP1 VPS13C WDR1 WDR83OS WNK1 WSB2 YIPF3 YPEL3 YWHAB YWHAH YWHAQ ZAP70 ZBTB32 ZBTB38 ZC2HC1A ZC3H12D ZC3H7A ZDBF2 ZMAT2 ZNF281 ZNF282 ZNF292 ZNF331 ZNF706 ZNRF1

Column: 41467_2022_32627_MOESM6_ESM.xlsx-20_T-cell_subsets-gene_name_Treg_C3_CTLA4
Caption: PCA, UMAP, and Leiden clustering independently for further analysis. For these analyses, the first **3**  Supplementary Data 3
Genes (489): ACOT9 ACP5 ACTA2 ACTB ACTG1 ACTN4 ADAM10 ADI1 AFTPH AKIP1 AKIRIN2 ALDOA ANAPC11 ANAPC16 ANKRD10 ANXA11 ANXA7 AP2M1 APBB1IP APLP2 ARF5 ARHGDIB ARID5B ARL6IP5 ARPC1B ARPC2 ARPC3 ARPP19 ASB2 ASXL1 ATOX1 ATP1B1 ATP5F1A ATP5F1E ATP5IF1 ATP5MC2 ATP5MC3 ATP5MF ATP6V0E1 ATP6V1F ATP6V1G1 B2M BACH1 BATF BAX BBLN BCL2L1 BCL3 BIRC3 BRK1 BTG3 BUB3 CACYBP CADM1 CALM3 CARD16 CASP1 CCDC167 CCND2 CCNDBP1 CCNG2 CCNI CCR4 CCR6 CCR8 CD177 CD2 CD247 CD27 CD28 CD3D CD4 CD5 CD58 CD59 CD7 CD70 CD74 CD79B CD82 CDKN1B CFAP20 CFL1 CFLAR CHCHD2 CHMP2A CHST11 CIMAP1B CIRBP CISD2 CLEC7A CLIC1 CLTA CLTB CMTM3 CMTM6 CMTM7 CNIH1 CNST COMMD7 COPE COPZ1 CORO1A CORO1B COX17 COX5A COX5B COX6A1 COX6B1 COX7A2 COX8A COXFA4 CRADD CREB3L2 CREM CSK CSNK2B CTLA4 CTNNA1 CTSA CTSB CTSC CUL9 CUTA CXCR6 CYRIB CYTIP DAZAP2 DBI DDX24 DNPH1 DOK2 DUSP16 DUSP4 DYNLL1 DYNLRB1 EBI3 ECH1 EDF1 EFHD2 EID1 ELOB ELOVL5 ENO1 ENTPD1 EPC1 EPHX2 EPSTI1 ETV7 F5 FAM110A FAM53B FANK1 FAS FBLN7 FCMR FIS1 FKBP1A FKBP8 FMNL1 FOXN3 FOXP3 FRMD4B FTH1 FXYD5 G3BP2 GABARAP GABARAPL2 GABPB1 GADD45A GALM GAPDH GATA3 GBP2 GBP5 GCHFR GCNT1 GEM GK GLRX GLUD1 GMFG GNA15 GNG5 GOLGA8B GRB2 GRINA GRSF1 GTF3C6 H3-3A HACD1 HCLS1 HERPUD1 HLA-A HLA-DMA HNRNPA3 HNRNPK HNRNPLL HPGD HPRT1 HS3ST3B1 HSPA1A HSPA1B HTATIP2 ICA1 ICAM3 ICOS IFI27L2 IFI6 IGFLR1 IKZF2 IKZF4 IL10RA IL12RB1 IL12RB2 IL1R1 IL1R2 IL21R IL2RA IL2RB IL2RG IL32 IL6R IL6ST INPP1 IQGAP1 ISCU ISG15 ISG20 ISOC1 ITGA4 JAK1 JAKMIP1 JAZF1 JPT1 KDM5B LAIR2 LAMTOR1 LAMTOR4 LAPTM4B LAPTM5 LAT LAYN LCK LGALS3 LIMA1 LIMS1 LPXN LRP10 LSP1 LTA LTAP1 LTB LY75 MAF MAGEH1 MALT1 MAP1LC3A MAP1LC3B MAP2K3 MAPKAPK3 MAST4 MAT2B MICAL2 MIEN1 MPC2 MRPL51 MRPS34 MRPS6 MT2A MTHFD2 MVP MYL6 MYO5A NAB1 NAMPT NCF4 NCOA3 NCOR2 NDFIP2 NDUFA13 NDUFAF3 NDUFB4 NDUFC1 NDUFS6 NDUFV2 NEDD9 NIBAN1 NICOL1 NINJ1 NINJ2 NOP10 NOP58 NSD3 NUDT5 OAS1 OAZ1 PAIP2 PAK2 PARK7 PBX4 PBXIP1 PDE4B PELI1 PET100 PFN1 PGAM1 PHACTR2 PHLDA1 PHPT1 PHTF2 PIM2 PIM3 PKM PMAIP1 PMVK POU2F2 PPM1G PPP1CA PPP1R18 PPP2CA PPP4C PRDM1 PRDX1 PRDX2 PRDX3 PRDX5 PRR13 PSAP PSMA5 PSMA6 PSMB1 PSMB3 PSMB6 PSMB8 PSMD8 PTPN7 PTTG1 RAB10 RAB11B RAB11FIP1 RAB33A RAB9A RAC1 RAC2 RAP1A RASSF5 RBPJ REL REXO2 RFTN1 RGS1 RHBDD2 RHOA RHOC RHOF RHOG RNASEK RNF213 ROMO1 RPS26 RPS27L RTKN2 S100A4 SAMHD1 SAMSN1 SAT1 SCAND1 SDF4 SEC11C SEC14L1 SEC61B SELENOT SELENOW SELL SELPLG SEPTIN6 SERBP1 SERF2 SERPINB9 SFT2D1 SH2D2A SH3BGRL SH3KBP1 SIRPG SIT1 SKAP1 SKP1 SLA SLAMF1 SLC25A3 SMAP2 SMS SNX5 SNX9 SOD1 SOX4 SPATS2L SPCS1 SPOCK2 SQSTM1 SRA1 SRGN SRP14 STAM STARD7 STAT1 STAT3 STING1 STK17B STN1 STX11 SUB1 SUMO1 SUMO2 SUSD3 SYNGR2 TAGLN2 TAP1 TBC1D4 TBC1D8 TBCB TCEA1 TENT5C TERF2IP THEM4 TIGIT TLK1 TM9SF2 TMED9 TMEM154 TMEM258 TMEM59 TMSB10 TNFRSF14 TNFRSF18 TNFRSF1B TNFRSF25 TNFRSF4 TNFRSF9 TNIK TNIP1 TNIP2 TOX2 TPI1 TPM4 TPP1 TRAF1 TRAF3 TRAPPC1 TRIB2 TSPAN14 TSPAN5 TTN TXN TXNDC11 TXNDC17 TYMP UBC UBE2B UBE2D2 UBE2D3 UBL5 UCP2 UGP2 UQCR10 UQCRB USP15 UXS1 VAMP8 VCP VDR VOPP1 WDR1 WDR83OS WNK1 WSB1 YWHAB YWHAH ZBTB32 ZBTB38 ZC2HC1A ZC3H12D ZC3H7A ZFAND5 ZNF281 ZNF292 ZNF706 ZNRF1
